Gene lists read by software from the paper's tables and supplementary files (Rummagene). Names were converted to human gene symbols, whatever the organism studied; row order is not kept.

Genes (6): ARID1A, ARID1B, MLH1, MSH2, MSH6, PMS2
Column: HIS-86-1053-s001.xlsx-Table_S1-Table_S1_Summary_of_antibodies_used_for_immunohistochemistry

Paper: PMC12045760
